Paper: PMC2848338 (part 1 of 2)
Gene lists read by software from the paper's tables and supplementary files (Rummagene). Names were converted to human gene symbols, whatever the organism studied; row order is not kept.

Column: 13277_2009_12_MOESM1_ESM.xls-Supplementary_Table_1-Cancer-related_gene-sets_for_GSEA_analysis
Caption: experimental setting, by searching the NCBI PubMed database. Cancer-related experiment-derived gene sets included: proliferation [**1**]  Cancer-related gene sets for GSEA analysis (XLS 192 kb)
Genes (66): ACTL6A, ASF1B, ATAD2, AURKA, AURKB, CCNB1, CCNB2, CCT5, CDC20, CDC45, CDC6, CDCA3, CDCA8, CEP55, CKAP5, CKS2, CMAS, CTPS1, DHCR7, DKC1, ECT2, ELAVL1, ESPL1, EZH2, FEN1, FOXM1, H2AX, H2AZ1, HDGF, KIF20A, KIF4A, LSM4, MAD2L1, MCM10, MCM2, MCM7, MELK, MSH6, MTCH2, NCAPD2, NCAPG2, NCAPH, NDUFAB1, NEK2, NUP205, NXT1, OIP5, PBK, PCNA, PRC1, PTTG1, RAD21, RAD51AP1, RFC4, RNASEH2A, RRM1, RRM2, SRSF2, TGIF2, TOP2A, TPX2, TRIP13, TTK, UBE2C, UNG, ZWINT

Column: 13277_2009_12_MOESM1_ESM.xls-Supplementary_Table_1-Unnamed_2
Caption: experimental setting, by searching the NCBI PubMed database. Cancer-related experiment-derived gene sets included: proliferation [**1**]  Cancer-related gene sets for GSEA analysis (XLS 192 kb)
Genes (668): ABI1, ACHE, ACVR2A, ACVRL1, ADAM33, ADAMTS1, ADAMTS8, ADGRB1, ADM, ADRA1A, ADRA1B, ADRA1D, ADRA2A, AGGF1, AGT, AIF1, ALOX12, ALOX15B, ANG, ANXA1, APC, APPL1, APPL2, AR, AREG, ARHGEF1, ARHGEF2, ARTN, ARX, ASCL1, ATP5IF1, ATP6AP1, ATP8A2, AZGP1, B4GALT7, BAP1, BAX, BCAR1, BCAT1, BCL2L2, BCL6, BDNF, BHLHE40, BHLHE41, BIN1, BIRC6, BLZF1, BMP10, BMP2, BMPR1A, BMPR2, BNC1, BNIPL, BRCA1, BST2, BTC, BTG1, BTG2, BTG3, BTG4, BUB1, BUB1B, BUB3, CADM1, CALCRL, CAPN1, CAPNS1, CAV1, CBFA2T2, CBFA2T3, CCDC88A, CCKBR, CCL14, CCL23, CCL3L1, CCN1, CD160, CD164, CD27, CD274, CD276, CD28, CD33, CD3E, CD40, CD40LG, CD5, CD70, CD74, CD81, CD86, CDC123, CDC14A, CDC16, CDC25A, CDC25B, CDC25C, CDC27, CDC6, CDC7, CDCA7, CDK10, CDK11B, CDK13, CDK2, CDK3, CDK4, CDK5, CDK5R1, CDK5RAP1, CDK5RAP3, CDK6, CDK7, CDK9, CDKN1A, CDKN1B, CDKN1C, CDKN2A, CDKN2B, CDKN2C, CDKN2D, CDKN3, CDV3, CENPF, CEP43, CER1, CFDP1, CGREF1, CGRRF1, CHEK1, CHERP, CHRM1, CHRM3, CHRM4, CHRM5, CHRNA10, CIAO1, CKLF, CKS1B, CKS2, CLEC11A, CLK1, CNBP, CNOT8, COL18A1, COL4A3, COPS2, CREG1, CRIP1, CRIP2, CRIPTO, CRTAM, CSE1L, CSF1, CSF1R, CSF2, CSF3, CSK, CSPG4, CSRP2, CTBP1, CTBP2, CTF1, CTNNB1, CTNNBIP1, CUL1, CUL2, CUL3, CUL4A, CUL5, CUZD1, CXCL1, CXCL10, CXCL5, CXCL8, CXCR2, CXCR4, DAB2, DCTN2, DDR2, DDX11, DERL2, DHCR7, DHPS, DKC1, DLEC1, DLG1, DLG3, DLG5, DLGAP5, DNAJA2, DRC4, DTYMK, DUSP22, E2F1, E2F4, E4F1, EBI3, EDN1, EDNRA, EEF1E1, EFNB1, EGF, EGFR, EGR4, EHF, EID2, EIF2AK2, ELANE, ELF4, ELF5, ELN, EMP1, EMP2, EMP3, ENPEP, ENPP7, EPHB4, EPS15, EPS8, ERBB2, ERBB4, EREG, ERF, ERG, ETS1, EVI5, FABP3, FABP6, FABP7, FANCL, FES, FGA, FGB, FGF1, FGF10, FGF18, FGF2, FGF3, FGF4, FGF5, FGF6, FGF7, FGF8, FGF9, FGFBP1, FGFRL1, FGG, FLT1, FLT3, FLT3LG, FNTB, FOSL1, FOXC2, FOXE3, FOXN1, FOXO1, FOXO4, FOXP3, FRAT2, FRK, FRS2, FSCN1, FSHB, FTH1, FZD3, FZD9, GAB1, GAS1, GAS6, GCG, GDF11, GFER, GFI1B, GKN1, GLI1, GLI2, GLI3, GLMN, GLP2R, GML, GNAT1, GNG2, GNL3, GNRH1, GPC3, GPC4, GPNMB, GRN, GRPR, HBEGF, HCLS1, HDAC4, HDGF, HDGFL3, HELLS, HES1, HGS, HHEX, HHIP, HOXC10, HOXD13, HSF4, HTR1A, ICOSLG, ID4, IFI16, IFITM1, IFNB1, IFNK, IFNL1, IFNLR1, IFRD2, IGF1, IGF1R, IGF2, IGFBP4, IGFBP6, IGFBP7, IGSF8, IHH, IL10, IL11, IL12B, IL12RB1, IL12RB2, IL15, IL15RA, IL18, IL1A, IL1B, IL2, IL21, IL27, IL2RA, IL3, IL31RA, IL4, IL5RA, IL6, IL6R, IL7, IL9, IL9R, ILK, IMPDH1, ING1, ING4, ING5, INHA, INSIG1, INSL4, IRF2, IRS2, ISG20, ITGAM, JAG1, JAG2, JAK2, JARID2, KAT2B, KHDRBS1, KIF15, KIF2C, KISS1R, KITLG, KLF10, KLF11, KLF4, KRT16, KRT2, KRT4, KRT6A, LAMA1, LAMB1, LAMC1, LAMP3, LDOC1, LGI1, LGR4, LIF, LIFR, LMO1, LRP1, LRP5, LRPAP1, LST1, LY86, LYN, MAFG, MAP3K11, MAP3K20, MAPRE1, MAPRE2, MAS1, MATK, MCTS1, MDK, MDM2, MDM4, MECOM, MET, MFN2, MIA, MIF, MKI67, MNAT1, MNT, MPL, MS4A2, MST1R, MT3, MTCP1, MXD1, MXD4, MXI1, MYC, MYCN, NAB2, NAMPT, NANOG, NAP1L1, NASP, NBN, NCAPG2, NCK1, NCK2, NDE1, NDN, NDP, NDUFS4, NEUROD4, NF1, NF2, NFKBIA, NME1, NME2, NODAL, NOTCH2, NOX4, NOX5, NPM1, NPY, NR6A1, NRDC, NRP1, NTN1, NUDC, NUMBL, NUP62, OPRM1, OSM, OSMR, OSR2, OVOL2, P3H1, PA2G4, PAFAH1B1, PAWR, PCNA, PDAP1, PDF, PDGFA, PDGFB, PDGFC, PDGFD, PDGFRA, PDS5B, PDX1, PDZK1, PEMT, PES1, PGF, PHB1, PIM1, PIM2, PINX1, PLAAT4, PLCE1, PLG, PLK1, PLPP1, PMP22, POLA1, POLD4, POU1F1, POU3F2, PPARD, PPBP, PPM1D, PPP1R9B, PRDM4, PRDX1, PRG4, PRKCD, PRKCQ, PRKD1, PRKRA, PRL, PRMT5, PROK1, PROK2, PRTN3, PTCH1, PTEN, PTH2R, PTHLH, PTK2B, PTN, PTPN6, PTPRC, PURA, PURB, PYY, QSOX1, RACGAP1, RAF1, RAP1B, RAPGEF3, RARRES1, RASGRF1, RASGRP4, RBBP4, RBBP7, RBFOX2, REG1A, REG1B, REG3A, RERG, RETNLB, RHOG, RIPK2, RPS21, RPS27, RPS4X, RUNX3, S100A11, S100A6, S100B, S1PR2, S1PR3, SCAND1, SCG2, SCGB3A1, SCIN, SERPINF1, SERTAD1, SESN1, SFN, SFTPD, SHC1, SHH, SIPA1, SIRPG, SKAP2, SKP2, SLAMF1, SLC29A2, SMAD3, SMAD4, SMO, SOX9, SPDYA, SPEG, SPHK1, SPHK2, SPN, SPOCK1, SRA1, SSR1, SST, SSTR1, SSTR2, SSTR3, SSTR4, SSTR5, STAMBP, STAT4, STAT5A, STAT5B, STAT6, STIL, SUZ12, SYK, TACSTD2, TAL1, TBC1D8, TBX18, TBX2, TBX3, TBX5, TCF19, TCFL5, TCIRG1, TENM1, TFDP1, TFF1, TGFA, TGFB1, TGFB2, TGFB3, TGFBI, TGFBR1, TGFBR2, THAP12, THPO, THY1, TIMP1, TIMP2, TLX1, TM4SF4, TMX1, TNF, TNFRSF11A, TNFRSF13C, TNFRSF14, TNFRSF17, TNFRSF8, TNFRSF9, TNFSF12, TNFSF13, TNFSF13B, TNFSF14, TNFSF15, TNFSF4, TNFSF8, TNFSF9, TOB1, TOB2, TP53, TP53I11, TPX2, TRAIP, TRIB1, TRIM27, TSHR, TSPAN1, TSPAN2, TSPAN3, TSPAN31, TSPY1, TTK, TUSC2, TXLNA, TXN, TYR, UBE2V2, UBR5, UHRF1, UHRF2, UMOD, USP8, UTP20, VAX1, VEGFA, VEGFB, VEGFC, VEGFD, VHL, VIP, VIPR1, VSX2, VTI1B, WARS1, ZEB1, ZFP36L2, ZMYND11, ZPR1

Column: 13277_2009_12_MOESM1_ESM.xls-Supplementary_Table_1-Unnamed_3
Caption: experimental setting, by searching the NCBI PubMed database. Cancer-related experiment-derived gene sets included: proliferation [**1**]  Cancer-related gene sets for GSEA analysis (XLS 192 kb)
Genes (43): AURKB, BIRC5, CCNA2, CCNB1, CCNE1, CCNF, CDC20, CDC25C, CDC6, CDC7, CENPE, CENPF, CHEK1, CKS2, CTPS1, DDX11, DHFR, DNMT1, E2F3, EXOSC9, FEN1, MAD2L1, MAPK13, MCM3, MCM4, MCM5, MCM6, MKI67, MYB, NASP, ORC1, PCNA, PKMYT1, PLK1, PRIM1, PTTG1, RFC1, RRM1, RRM2, TIMP1, TOP2A, TYMS, UNG

Column: 13277_2009_12_MOESM1_ESM.xls-Supplementary_Table_1-Unnamed_4
Caption: experimental setting, by searching the NCBI PubMed database. Cancer-related experiment-derived gene sets included: proliferation [**1**]  Cancer-related gene sets for GSEA analysis (XLS 192 kb)
Genes (575): ABL1, ACIN1, ACTN1, ACTN2, ACTN3, ACTN4, ACVR1, ACVR1B, ACVR1C, ADAMTSL4, ADORA1, ADORA2A, ADRA1A, AGT, AGTR2, AHR, AIFM1, AIFM2, AIFM3, AKT1, AKTIP, ALB, ALOX15B, AMIGO2, ANGPTL4, APAF1, APBB2, API5, APIP, APLP1, APOE, APP, ARHGEF6, ASAH2, ASIC2, ATG12, ATG5, ATOH1, AVEN, AXIN1, BABAM2, BAD, BAG1, BAG2, BAG3, BAG4, BAG5, BAK1, BARD1, BAX, BBC3, BCAP29, BCAP31, BCAR1, BCL10, BCL2, BCL2A1, BCL2L1, BCL2L10, BCL2L11, BCL2L12, BCL2L13, BCL2L14, BCL2L2, BCL3, BCL6, BCL7C, BCLAF1, BDNF, BEX3, BFAR, BHLHE23, BID, BIK, BIRC2, BIRC3, BIRC5, BIRC6, BIRC7, BMF, BNIP1, BNIP2, BNIP3, BNIP3L, BNIPL, BOK, BRCA1, BTG1, BTK, BUB1B, CALR, CARD10, CARD14, CARD18, CARD6, CARD8, CARD9, CASP1, CASP10, CASP12, CASP14, CASP2, CASP3, CASP4, CASP5, CASP6, CASP8, CASP8AP2, CASP9, CCAR1, CCAR2, CD14, CD2, CD27, CD28, CD38, CD3E, CD3G, CD40, CD5, CD5L, CD70, CD74, CDK11A, CDK11B, CDK5, CDK5R1, CDKN1A, CDKN2A, CEBPB, CECR2, CFLAR, CGB7, CHEK2, CIAPIN1, CIB1, CIDEA, CIDEB, CIDEC, CKAP2, CLCF1, CLN3, CLU, COL18A1, COL4A3, COP1, CRADD, CRIPTO, CSE1L, CSRNP1, CSRNP2, CSRNP3, CTNNAL1, CTNNBL1, CTSB, CUL1, CUL2, CUL3, CUL4A, CUL5, CXCR2, CXCR4, CYCS, CYFIP2, DAD1, DAP, DAP3, DAPK1, DAPK2, DAPK3, DAXX, DCC, DDIT3, DDX20, DDX41, DEDD, DEDD2, DFFA, DFFB, DHCR24, DIABLO, DIDO1, DNAJA3, DNAJB13, DNASE1, DNASE1L3, DNASE2, DNM1L, DNM2, DOCK1, DPF1, DPF2, DUSP22, E2F1, EAF2, EBAG9, EDAR, EEF1E1, EFHC1, EGLN3, EI24, EIF2AK2, EIF2AK3, ELMO1, ELMO2, ELMO3, EP300, ERCC2, ERCC3, ERN1, ERN2, ESPL1, F2, F2R, FADD, FAF1, FAIM, FAIM2, FAS, FASLG, FASTK, FASTKD1, FASTKD2, FASTKD3, FASTKD4, FASTKD5, FEM1B, FGF2, FGF4, FIS1, FKBP8, FOXL2, FOXO3, FXR1, GADD45A, GADD45B, GADD45G, GAS1, GAS2, GDF5, GLRX2, GML, GPR65, GPX1, GRIK2, GSK3B, GULP1, GZMA, GZMB, GZMH, HIP1, HIPK2, HIPK3, HRK, HSPD1, HTATIP2, HTRA2, HTT, IAPP, IER3, IFI16, IFIH1, IFNA2, IFNB1, IFNG, IFT57, IGFBP3, IKBIP, IKBKG, IL17A, IL18, IL19, IL1A, IL1B, IL24, IL2RA, IL4, IL6, IL7, ING4, INHA, INHBA, INKA1, IP6K2, IP6K3, ITGB2, ITGB3BP, JADE1, JAK2, JMY, KCNIP3, KNG1, LALBA, LCK, LGALS1, LGALS12, LGALS7, LITAF, LTA, LTBR, LUC7L3, LY86, MADD, MAEA, MAGEH1, MAGI3, MAL, MALT1, MAP1S, MAP3K10, MAP3K20, MAP3K5, MAPK1, MAPK8, MARK4, MBD4, MCL1, MDM4, MIF, MMP9, MOAP1, MRPL41, MRPS30, MSH2, MSH6, MTCH1, MTFP1, MX1, MYC, MYO18A, NAE1, NAIP, NCKAP1, NDUFA13, NDUFS1, NDUFS3, NEK6, NFKB1, NFKBIA, NGFR, NKX3-2, NLRC4, NLRP1, NLRP2, NLRP3, NME1, NME2, NME3, NME6, NOD1, NOD2, NOL3, NOTCH2, NOX5, NTF3, NTN1, NUAK2, NUDT2, NUP62, NUPR1, OPA1, OSM, P2RX1, PACS2, PAK1, PAWR, PAX3, PCBP4, PCSK9, PDCD1, PDCD10, PDCD11, PDCD2, PDCD2L, PDCD4, PDCD5, PDCD6, PDCD6IP, PDCD7, PDCL3, PDE1B, PDIA3, PEA15, PECR, PEG3, PERP, PHB1, PHLDA1, PHLDA2, PHLPP1, PIDD1, PIK3CG, PIM1, PLAGL1, PLAGL2, PLEKHF1, PLG, PMAIP1, PML, POU4F1, POU4F3, PPARD, PPM1F, PPP1R13B, PPP1R13L, PPP1R15A, PPP2CA, PPP2R1A, PPP2R1B, PPT1, PRDX2, PRF1, PRKCA, PRKCE, PRKRA, PROC, PRODH, PROP1, PRUNE2, PSEN1, PSEN2, PSMC5, PTEN, PTH, PTK2B, PTPN6, PTRH2, PURA, PURB, PYCARD, RAD21, RAD9A, RAF1, RARG, RASA1, RASSF5, RFFL, RHOB, RHOT1, RHOT2, RIPK1, RIPK2, RIPK3, RNF130, RNF216, RNF34, RNF7, ROCK1, RPS3A, RRAGA, RRAGC, RTKN, RTN3, RTN4, RUNX3, RYBP, S100B, SAP30BP, SART1, SCARB1, SCG2, SCIN, SEMA6A, SEPTIN4, SERINC3, SFN, SFRP5, SGK1, SGPL1, SGPP1, SH3GLB1, SH3KBP1, SHB, SIAH1, SIAH2, SIRT1, SIVA1, SLC25A6, SLK, SMNDC1, SMO, SNRK, SOX9, SPATA4, SPIN2A, SPN, SQSTM1, SRA1, SST, SSTR3, STAT5A, STAT5B, STEAP3, STK17A, STK17B, STK3, STK4, SULF1, SYCP3, TAOK2, TAX1BP1, TBX5, TESK2, TGFB2, THY1, TIA1, TIAL1, TIMP3, TLR2, TMBIM6, TNF, TNFAIP3, TNFAIP8, TNFRSF10A, TNFRSF10B, TNFRSF10C, TNFRSF10D, TNFRSF11B, TNFRSF12A, TNFRSF14, TNFRSF18, TNFRSF19, TNFRSF1A, TNFRSF1B, TNFRSF21, TNFRSF25, TNFRSF6B, TNFRSF8, TNFRSF9, TNFSF10, TNFSF12, TNFSF14, TNFSF8, TNFSF9, TNS4, TOP2A, TP53, TP53AIP1, TP53BP2, TP53I3, TP53INP1, TP63, TP73, TPD52L1, TPT1, TRADD, TRAF1, TRAF2, TRAF3, TRAF4, TRAF5, TRAF6, TRAF7, TRAIP, TRIAP1, TRIB3, TRIM35, TRIM69, TXNL1, UBE4B, UNC13B, UNC5A, UNC5B, UNC5C, UNC5D, UTP11, VCP, VEGFA, XIAP, YARS1, YWHAH, ZBTB16, ZDHHC16, ZNF346, ZNF443

Column: 13277_2009_12_MOESM1_ESM.xls-Supplementary_Table_1-Unnamed_5
Caption: experimental setting, by searching the NCBI PubMed database. Cancer-related experiment-derived gene sets included: proliferation [**1**]  Cancer-related gene sets for GSEA analysis (XLS 192 kb)
Genes (688): AATF, ABL1, ACP3, ACTN4, ACVR1, ACVR1B, ADCYAP1, AHR, AIF1, AK1, ALOX15B, ANAPC1, ANAPC10, ANAPC11, ANAPC13, ANAPC2, ANAPC4, ANAPC5, ANAPC7, ANLN, ANXA1, APBB1, APBB2, APC, APC2, APPL1, APPL2, ARAP1, ARHGAP20, ARHGAP35, ARHGEF1, ASPM, ATF5, ATM, ATR, AURKA, AURKB, AURKC, AVPI1, AXIN1, AXL, BARD1, BAX, BCAR3, BCAT1, BCCIP, BCL10, BCL2, BCL6, BHLHE40, BIN1, BIN3, BIRC5, BMP2, BMP4, BMP7, BMPR2, BRCA1, BRCA2, BRMS1, BTC, BTG3, BTG4, BUB1, BUB1B, CABLES1, CABLES2, CALM3, CCAR1, CCNA1, CCNA2, CCNB1, CCNB2, CCNB3, CCNC, CCND1, CCND2, CCND3, CCNE1, CCNE2, CCNF, CCNG1, CCNG2, CCNH, CCNI, CCNJ, CCNJL, CCNK, CCNL1, CCNO, CCNP, CCNT1, CCNT2, CCNY, CCNYL1, CCT2, CCT4, CCT7, CDC123, CDC14A, CDC16, CDC20, CDC20B, CDC23, CDC25A, CDC25B, CDC25C, CDC26, CDC34, CDC37L1, CDC42, CDC45, CDC5L, CDC6, CDC7, CDC73, CDCA5, CDCA8, CDK10, CDK11A, CDK11B, CDK16, CDK17, CDK2, CDK20, CDK2AP1, CDK3, CDK4, CDK5, CDK6, CDK7, CDK8, CDK9, CDKL1, CDKN1A, CDKN1B, CDKN1C, CDKN2A, CDKN2B, CDKN2C, CDKN2D, CDKN3, CDT1, CENPE, CENPF, CEP250, CEP55, CETN1, CETN2, CETN3, CGREF1, CGRRF1, CHAF1A, CHAF1B, CHEK1, CHEK2, CHFR, CHMP1A, CIT, CITED2, CIZ1, CKAP2, CKS1B, CKS2, CLASP1, CLASP2, CLK1, CLSPN, CNTROB, COPS5, CROCC, CSK, CTCF, CTCFL, CUL1, CUL2, CUL3, CUL4A, CUL4B, CUL5, CUL7, CUZD1, CXCL8, CYLD, DAB2IP, DBF4, DCC, DCLRE1A, DCTN3, DDIT3, DDX11, DHCR24, DHRS2, DHX16, DKC1, DLEC1, DLG1, DLG5, DLGAP5, DMBT1, DMC1, DMTF1, DNAJA2, DNM2, DSN1, DST, DTYMK, DUSP1, DUSP4, DUSP6, E2F1, E2F2, E2F3, E2F4, E2F5, E2F6, E2F7, E2F8, EEF1E1, EGFL6, EGFR, EIF2AK2, EIF4G2, EP300, ERBIN, EREG, ERF, ERH, ERN1, ERN2, ESCO1, ESCO2, ESPL1, EVI5, EXT1, EXT2, F2, F2R, FANCD2, FANCG, FBXO5, FGF1, FGF10, FGF2, FGF3, FGF4, FGF5, FGF6, FGF7, FGF8, FGF9, FH, FHIT, FICD, FLCN, FOSB, FOXC1, FOXN3, FOXO4, FRK, FYRD1, FZR1, G0S2, GADD45A, GADD45B, GADD45GIP1, GAK, GAS1, GAS2, GAS2L1, GAS2L2, GAS2L3, GAS7, GFI1, GFI1B, GKN1, GML, GMNN, GNL3, GPR132, GPS1, GPS2, GSPT1, GSPT2, GTSE1, H2AX, HASPIN, HAUS1, HBP1, HCFC1, HDAC3, HDAC4, HDAC5, HDAC6, HDAC7, HDAC9, HECA, HELLS, HIC1, HIPK2, HK2, HLA-DQB1, HMG20B, HPGD, HRAS, HSPA8, HTATIP2, IFITM1, IFNW1, IGF1R, IGF2, IL1A, IL1B, IL2RA, INCENP, ING1, ING4, INHA, INHBA, IRF1, JAG2, JAK2, JMY, JUN, JUNB, KANK1, KAT2B, KATNA1, KATNB1, KCTD11, KHDRBS1, KIF11, KIF20B, KIF23, KLK10, KNTC1, KPNA2, KRAS, LATS1, LATS2, LCK, LIG1, LIG3, LIG4, LIN9, LLGL2, LTBP2, LZTS1, LZTS2, MACF1, MAD1L1, MAD2L1, MAD2L2, MADD, MAGEC2, MAP2K6, MAP3K11, MAP3K20, MAP9, MAPK1, MAPK12, MAPK13, MAPK3, MAPK4, MAPK6, MAPK7, MAPRE1, MAPRE2, MAPRE3, MATK, MCC, MCM10, MCM2, MCM3, MCM5, MCM6, MCM7, MCM8, MCRS1, MCTS1, MDC1, MDK, MDM2, MFN2, MIS12, MKI67, MLF1, MLH1, MN1, MNAT1, MNT, MOS, MPHOSPH6, MPHOSPH8, MPHOSPH9, MRPL41, MSH2, MTCP1, MTOR, MTSS1, MUTYH, MYB, MYBL1, MYBL2, MYC, NAE1, NASP, NBL1, NBN, NCAPD2, NCAPD3, NCAPG, NCAPG2, NCAPH, NDC80, NDE1, NDN, NEDD9, NEK1, NEK11, NEK2, NEK3, NEK4, NEK6, NEK9, NF1, NF2, NFATC1, NFYC, NIPBL, NME1, NME2, NOLC1, NOTCH2, NPRL2, NRAS, NSL1, NUDC, NUF2, PA2G4, PAFAH1B1, PARD3, PARD3B, PARD6A, PARD6B, PARD6G, PCBP4, PCGF6, PCNA, PCNP, PDCD4, PDGFA, PDGFB, PDGFC, PDGFD, PFDN1, PGF, PHB1, PIK3CB, PIN1, PINX1, PKD2, PKMYT1, PLAAT3, PLAGL1, PLCB1, PLK1, PLK2, PLK3, PLK4, PMF1, PML, PMS1, PMS2, PNN, POLA1, POLD1, POLE, POLR3D, PPBP, PPM1D, PPM1G, PPP1CA, PPP1CB, PPP1CC, PPP1R13B, PPP1R15A, PPP1R9B, PPP2CA, PPP2R1A, PPP2R1B, PPP2R3B, PPP3CA, PPP3CB, PPP6C, PRC1, PRKCA, PRKG2, PROK1, PSMD1, PSMD2, PSMD8, PTCH1, PTEN, PTMA, PTMS, PTN, PTP4A1, PTPRC, PTTG1, PYCARD, QSOX1, RABGAP1, RACGAP1, RAD1, RAD17, RAD21, RAD50, RAD9A, RAD9B, RAN, RAP1A, RASSF1, RASSF2, RASSF4, RASSF5, RB1, RB1CC1, RBBP4, RBBP6, RBL1, RBL2, RBM5, RCBTB1, RCC1, RCC2, RECK, RGS2, RHOB, RHOG, RIF1, RINT1, RPRM, RPS4X, RPS6KB2, RUNX3, RUVBL1, S100A6, SART1, SASH1, SASS6, SCAND1, SENP5, SEPTIN1, SEPTIN10, SEPTIN11, SEPTIN12, SEPTIN14, SEPTIN3, SEPTIN4, SEPTIN5, SEPTIN6, SEPTIN7, SEPTIN8, SEPTIN9, SESN1, SESN2, SESN3, SFN, SGO1, SGO2, SIAH1, SIAH2, SIPA1, SIRT2, SKA2, SKP2, SLC12A4, SLC12A6, SMARCB1, SMC1A, SMC1B, SMC2, SMC3, SMC4, SMPD3, SNU13, SPAG5, SPC24, SPC25, SPDYA, SPDYC, SPECC1L, SPHK1, SPIN1, SPIN2A, SRPK1, STAG1, STAG2, STAG3, STARD13, STAT1, STAT5A, STAT5B, STEAP3, STK11, STRADA, STRADB, STRN3, SUFU, SUGT1, SUPT3H, SUPT5H, SUV39H1, SUV39H2, SYCE1, SYCE2, SYCP1, SYCP2, SYCP3, TACC1, TACC3, TADA2A, TADA3, TAF1, TAF1L, TBX3, TCF19, TCF7L2, TENT4A, TENT4B, TERF1, TERF2, TFDP1, TFDP2, TFDP3, TGFA, TGFB1, TGFB2, TGFB3, TLK1, TLK2, TNFSF15, TOB2, TP53, TP53BP2, TP73, TPD52L1, TRIAP1, TRIM13, TSC1, TSC2, TSPYL2, TTK, TUSC2, TXNL4A, TXNL4B, UBA3, UBB, UBE2C, UBE2I, UBE2V1, UBE2V2, UHMK1, UHRF1, UHRF2, UPF1, USP16, VASH1, VEGFA, VEGFB, VEGFC, VEGFD, VHL, VWA5A, WEE1, WT1, WWOX, XRN1, YWHAQ, ZBTB17, ZC3HC1, ZMYND11, ZNF830, ZNRD2, ZW10, ZWINT, ZZEF1

Column: 13277_2009_12_MOESM1_ESM.xls-Supplementary_Table_1-Unnamed_6
Caption: experimental setting, by searching the NCBI PubMed database. Cancer-related experiment-derived gene sets included: proliferation [**1**]  Cancer-related gene sets for GSEA analysis (XLS 192 kb)
Genes (657): ACIN1, ACVR1B, ACVR1C, ACVR2A, ADAM18, ADCYAP1R1, ADRB1, ADRB2, ADRB3, AGFG1, AGT, AICDA, ALAS2, ALOX15B, AMH, AMHR2, AMIGO1, ANG, ANGPT1, ANGPT2, ANGPTL4, ANGPTL6, ANPEP, ANXA1, ANXA13, AP3B1, AR, ARHGAP22, ARHGAP24, ASCL1, ASCL2, ASF1B, ATOH1, ATP2B2, BAD, BARHL2, BARX1, BARX2, BCL3, BCL6, BDNF, BEX1, BGLAP, BHLHE41, BIN1, BLNK, BLOC1S6, BMP1, BMP10, BMP2, BMP3, BMP4, BMP5, BMP6, BMP7, BMP8A, BMP8B, BMPR1A, BMPR1B, BOC, BOLL, BRSK1, BRSK2, BTG1, BTG4, BZW2, CALCA, CALCR, CAMK1, CAND1, CARTPT, CBFB, CCHCR1, CCIN, CCN2, CCND1, CD2, CD27, CD80, CD86, CDC42, CDK5, CDK5R1, CDK5RAP1, CDK5RAP2, CDK5RAP3, CDKL2, CDX2, CEBPA, CEBPB, CEBPE, CEBPG, CENPI, CHL1, CHRDL1, CHRDL2, CHUK, CIT, CITED1, CLCF1, CLIC4, CLPTM1, CNMD, CNOT9, CNTF, CNTN4, COL13A1, COL15A1, COL19A1, CRIPTO, CSF1, CSF2, CSF3, CSPG4, CSPG5, CSRP2, CSRP3, CSTA, CTNNB1, CUL7, CUX1, CYFIP1, CYLC1, CYLC2, CYP17A1, DAB1, DAB2, DAZ1, DAZ3, DAZ4, DAZAP1, DAZL, DBN1, DCLK1, DCSTAMP, DCX, DDX47, DHCR7, DHRS9, DIAPH2, DLL1, DLL3, DLL4, DLX2, DMBT1, DMRT1, DMRT2, DMRT3, DMRTA1, DMRTA2, DMRTB1, DMRTC2, DNASE2, DOCK7, DPYSL2, DSP, DTX1, DZIP1, ECE2, EDA, EDA2R, EDAR, EDARADD, EDF1, EDNRB, EFNA5, EFNB1, EFNB2, EFNB3, EGR1, EGR2, EHF, ELAVL3, EMX1, EMX2, EOMES, EPAS1, EPHA2, EPO, ERAP1, EREG, ETS1, ETV6, EVPL, FCRLA, FGF1, FGF10, FGF2, FGF22, FGF23, FGF6, FGF9, FHL1, FIGLA, FKBP4, FLG, FLNB, FLT1, FLT3, FOXA1, FOXA2, FOXC1, FOXD3, FOXK1, FOXL2, FOXN1, FOXO3, FOXO4, FRZB, FST, FXR1, FZD1, FZD2, GADD45B, GADD45G, GAP43, GAS7, GATA2, GDF11, GFI1, GGN, GGNBP2, GLDN, GLI1, GLI3, GLMN, GLRX2, GMCL1, GMCL2, GNA11, GNA12, GNA13, GNAQ, GNPTAB, GPM6B, GPSM1, GSDME, H1-6, HAND1, HAND2, HCLS1, HDAC4, HDAC5, HDAC7, HDAC9, HEMGN, HES1, HES4, HES5, HES6, HOOK1, HOXB5, HOXC8, HPS6, HSF4, HTATIP2, IAPP, ID3, ID4, IDE, IFI16, IFRD1, IFRD2, IFT81, IGFBP3, IHH, IL10, IL11, IL12B, IL17C, IL2, IL20, IL25, IL27, IL31RA, IL4, IL6, IL7, INA, INHA, INHBA, INHBB, INSC, INSM1, IRF4, IRF8, IVL, JAG1, JAG2, JAK2, JMJD6, JUN, KAT6A, KAT8, KAZALD1, KDR, KEAP1, KLF10, KLF6, KLK6, KRT3, KRT4, KRT6A, L1CAM, LBX1, LCK, LDB1, LEP, LGALS1, LMX1A, LMX1B, LPIN1, LTBP4, LYN, MAFB, MAFF, MAFG, MAK, MAL, MAP2K1, MAP3K20, MAP4K1, MAPK1, MAPK12, MARK2, MAST2, MB, MBNL1, MCL1, MDFI, MDK, MEA1, MED1, METRN, MGP, MIB1, MITF, MLF1, MLPH, MMP19, MMP9, MORC1, MRTFB, MSH2, MTPN, MYF5, MYF6, MYH9, MYOD1, MYOG, MYT1, MYT1L, NAA15, NANOG, NANOS2, NANOS3, NAPA, NCAM1, NCOA6, NDE1, NDEL1, NDRG1, NDRG2, NDRG3, NDRG4, NEUROD2, NEUROD4, NEUROD6, NEUROG1, NEUROG2, NEUROG3, NF1, NFAM1, NFKB2, NFKBIA, NGEF, NGF, NGFR, NGRN, NHEJ1, NHLH1, NHLH2, NKX2-2, NKX2-3, NKX6-1, NLGN1, NLRP14, NME2, NME8, NOBOX, NOG, NOTCH1, NOTCH2, NOTCH3, NOTCH4, NPM2, NR4A2, NRCAM, NRG1, NRP1, NRP2, NSD3, NTF3, NTF4, NTNG1, NTNG2, NTRK1, NTRK2, NTRK3, NUS1, OBSCN, ODF1, OLIG2, ONECUT1, OSGIN1, OSTM1, OSTN, PAFAH1B1, PAPPA, PAPPA2, PAX1, PAX2, PAX4, PAX5, PAX6, PAX8, PBX1, PBXIP1, PCSK9, PDLIM7, PDX1, PF4, PGF, PIWIL1, PIWIL2, PLG, PMCH, POU3F2, POU4F1, POU4F2, POU4F3, PPARD, PPARG, PPARGC1A, PPP1R9A, PPP1R9B, PPP2CA, PPP2R1A, PPP2R1B, PRM1, PRM2, PRM3, PSME4, PTGS1, PTGS2, PTH2R, PTHLH, PTPRC, PURA, PURB, QKI, RAB27A, RAG1, RAG2, RASGRP4, RELB, RFNG, RHOB, RHOH, RNF114, ROBO1, ROBO2, ROBO3, ROBO4, ROR2, RPS19, RPS21, RTN1, RUNX1, RUNX1T1, RUNX2, S100A13, S100A7, SART1, SCEL, SCIN, SCUBE1, SEMA3A, SEMA3D, SEMA3E, SEMA4A, SEMA4B, SEMA4C, SEMA4D, SEMA4F, SEMA4G, SEMA5A, SEMA5B, SEMA6A, SEMA6B, SEMA6C, SEMA6D, SEMA7A, SERPINE2, SFRP1, SFRP2, SFRP4, SFRP5, SFXN1, SH2B3, SH2D2A, SHB, SHH, SIAH1, SIM1, SIM2, SIRT1, SIX1, SKI, SKIL, SLC2A14, SLFN5, SLIT1, SLIT2, SLIT3, SMAD5, SMARCA1, SMO, SMURF1, SNRK, SOCS5, SOCS7, SORT1, SOX10, SOX15, SOX3, SOX6, SP7, SPATA18, SPATA19, SPATA2, SPATA20, SPATA6, SPATA9, SPEG, SPIB, SPINK5, SPOCK2, SPRR1A, SPRR1B, SPRR2A, SPRR2B, SPRR2D, SPRR2E, SPRR2F, SPRR2G, SPRR3, SQSTM1, SRA1, SRD5A1, SRD5A2, SRPK1, SRPK2, SRPK3, SRY, STAT5A, STAT5B, STEAP4, STMN1, STMN2, STRBP, SUV39H1, SUV39H2, SYK, SYNE1, TAL1, TBCB, TBX18, TBX3, TBX5, TCEA1, TCF21, TCFL5, TESMIN, TFAP2C, TFF1, TFIP11, TGFB1, TGFB2, TGM1, TGM3, TIMP2, TIRAP, TLL1, TLL2, TLR3, TLR4, TLX1, TLX3, TMEM176B, TNF, TNFAIP2, TNFRSF12A, TNFSF11, TNFSF12, TNP1, TNP2, TOB1, TP53, TPD52, TRAF6, TRIM54, TSPY1, TSSK2, TSSK3, TSSK4, TSSK6, TUBD1, TWIST1, TWIST2, TWSG1, TXNDC2, TXNDC8, TXNIP, UBE2V1, UHRF2, UNC45A, UNC45B, UPK1A, UPK1B, UPK2, UPK3A, UTP14C, VAMP5, VAX1, VEGFC, VEGFD, VHL, WNT1, WNT3A, WNT7A, WWP1, WWTR1, XDH, YIPF3, YWHAG, YWHAH, ZAP70, ZBTB16, ZBTB7B, ZFP36, ZIC1, ZIC2, ZIC5, ZNF3, ZNF675, ZSCAN2
